Gene lists read by software from the paper's tables and supplementary files (Rummagene). Names were converted to human gene symbols, whatever the organism studied; row order is not kept.

Genes (51): CCL2, CCL5, CCL7, CCL8, CCR7, CXCL1, CXCL10, CXCL11, CXCL12, CXCL3, CXCL9, GBP1, GBP2, IFI35, IFI44, IFI6, IFIT1, IFIT2, IFIT3, IFIT5, IFITM1, IFITM3, IFNAR1, IFNGR1, IFRD1, IL13, IL13RA1, IL15, IL15RA, IL16, IL1A, IL1B, IL1RN, IL23A, IL6, IL7R, IRF2BP2, IRF5, IRF7, IRF8, ISG15, ISG20, MX1, MX2, NMI, OAS1, OAS2, STAT1, TLR3, TNF, TNFSF10
Column: v1.xml-Table_1-Unnamed_0

Genes (41): APOBEC3A, APOBEC3G, ATF3, BCL6, CCL5, CCR7, CD14, CD40, CD83, CD86, CSF1R, CUL5, CXCL1, CXCL11, CXCL3, CXCL9, FKBP5, GBP1, GBP2, GRIN1, HK2, ICAM5, IDO1, IER2, IFI44L, IFIT2, IFITM1, IL13, IRF7, ISG15, ISG20, MMD, MMP1, MPEG1, MT-CO2, OAS1, SDC2, STAT2, TANK, TNFRSF1B, TNFSF10
Column: v1.xml-Table_3-Gene_Function

Paper: PMC2752833
